Paper: PMC12302838
Gene lists read by software from the paper's tables and supplementary files (Rummagene). Names were converted to human gene symbols, whatever the organism studied; row order is not kept.

Column: 13019_2025_3554_MOESM1_ESM.docx-1-LPS
Genes (5): FTH1 GAPDH GPX4 NCOA4 NSUN2
